Paper: PMC8883650
Gene lists read by software from the paper's tables and supplementary files (Rummagene). Names were converted to human gene symbols, whatever the organism studied; row order is not kept.

Column: 12943_2022_1502_MOESM15_ESM.xlsx-Sheet1-Unnamed_57
Caption: NPC tissues and 4 chronically inflamed nasopharyngeal epithelium tissues was reanalyzed. A total of **5**  Additional file 15: Table S5. The top 20 circRNAs according to their RPM values in 41 NPC tissues from the GSE68799 database
Genes (19): ARHGAP5, ASPH, CAMSAP1, CBX5, CCDC7, CEP128, CHD6, CSNK1G3, CSPP1, DEK, FAM193A, FNDC3B, HIVEP3, MTDH, PCMTD1, PGAP1, RIPK1, RSBN1L, RSF1
